Paper: PMC10009110 (part 1 of 4)
Gene lists read by software from the paper's tables and supplementary files (Rummagene). Names were converted to human gene symbols, whatever the organism studied; row order is not kept.

Column: Table_1.XLSX-Genes_no_dups_alphabetical-ClinVar_ASD_Reports_NO_DUPS_IN_ALPHABETICAL; Table_1.XLSX-Genes_with_dups_alphabetical-All_ClinVar_ASD_Reports_Total_79_736
Caption: and among those, 5% have ASD, 5% have intellectual disability, and 2.5% have epilepsy (**Supplementary Data**)  Click here for additional data file
Genes (914): A1BG, A1CF, A2M, A2ML1, A4GALT, AADAC, AADACL2, AADACL3, AADACL4, AADAT, AAGAB, AAK1, AANAT, AAR2, AARS1, AASS, AATF, ABAT, ABCA1, ABCA10, ABCA12, ABCA13, ABCA2, ABCA3, ABCA5, ABCA6, ABCA7, ABCA8, ABCA9, ABCB1, ABCB4, ABCB5, ABCB7, ABCB8, ABCC1, ABCC4, ABCC5, ABCC6, ABCC8, ABCC9, ABCD1, ABCE1, ABCF2, ABCF2-H2BK1, ABCF3, ABCG1, ABCG2, ABCG4, ABCG5, ABCG8, ABHD1, ABHD11, ABHD12, ABHD13, ABHD16B, ABHD17A, ABHD17B, ABHD17C, ABHD18, ABHD2, ABHD4, ABHD8, ABITRAM, ABL1, ABL2, ABLIM2, ABLIM3, ABO, ABR, ABRA, ABRACL, ABRAXAS1, ABTB2, ABTB3, ACACA, ACACB, ACAD10, ACAD8, ACAD9, ACADL, ACADM, ACADVL, ACAN, ACAP1, ACAP2, ACAT2, ACBD6, ACE2, ACER2, ACHE, ACKR1, ACKR3, ACMSD, ACO1, ACO2, ACOD1, ACOT12, ACOT7, ACOT9, ACOX1, ACOX2, ACOX3, ACOXL, ACP1, ACP6, ACP7, ACR, ACRBP, ACRV1, ACSBG1, ACSF3, ACSL1, ACSL4, ACSL5, ACSL6, ACSM4, ACSM6, ACSS1, ACSS2, ACSS3, ACTA2, ACTB, ACTC1, ACTG1, ACTG2, ACTL10, ACTL6B, ACTL7A, ACTL7B, ACTL8, ACTL9, ACTMAP, ACTN1, ACTN3, ACTN4, ACTR1A, ACTR2, ACTR3, ACTR3B, ACTR3C, ACTR6, ACTR8, ACTRT1, ACTRT2, ACTRT3, ACVR1, ACVR1C, ACVR2A, ACY3, ACYP2, ADA, ADA2, ADAD2, ADAM10, ADAM12, ADAM17, ADAM18, ADAM19, ADAM2, ADAM22, ADAM28, ADAM32, ADAM33, ADAM7, ADAM8, ADAM9, ADAMDEC1, ADAMTS1, ADAMTS10, ADAMTS12, ADAMTS13, ADAMTS15, ADAMTS17, ADAMTS18, ADAMTS2, ADAMTS3, ADAMTS4, ADAMTS5, ADAMTS7, ADAMTS8, ADAMTS9, ADAMTSL1, ADAMTSL2, ADAMTSL3, ADAMTSL4, ADAP1, ADAP2, ADARB1, ADARB2, ADAT1, ADAT3, ADCK1, ADCK2, ADCK5, ADCY1, ADCY10, ADCY2, ADCY3, ADCY4, ADCY5, ADCY6, ADCY8, ADCYAP1, ADCYAP1R1, ADD1, ADD2, ADD3, ADGB, ADGRA2, ADGRB1, ADGRB3, ADGRD1, ADGRD2, ADGRF3, ADGRG2, ADGRG4, ADGRL1, ADGRL3, ADGRL4, ADGRV1, ADH1B, ADH1C, ADH7, ADHFE1, ADI1, ADIPOQ, ADIPOR2, ADIRF, ADK, ADM2, ADM5, ADNP, ADORA2A, ADORA2B, ADORA3, ADPGK, ADPRH, ADPRHL1, ADPRM, ADRA1B, ADRA1D, ADRA2A, ADRA2B, ADRA2C, ADRB2, ADRB3, ADRM1, ADSS1, ADTRP, AEBP1, AEN, AFAP1, AFAP1L1, AFDN, AFF1, AFF2, AFF3, AFG3L2, AFM, AFMID, AFP, AFTPH, AGA, AGAP1, AGAP3, AGAP4, AGAP6, AGAP9, AGBL1, AGBL2, AGBL3, AGBL4, AGBL5, AGER, AGFG2, AGK, AGL, AGMAT, AGMO, AGO1, AGO2, AGO3, AGO4, AGPAT1, AGPAT2, AGPAT3, AGPAT4, AGPAT5, AGPS, AGR2, AGR3, AGT, AGTPBP1, AGTR1, AGTR2, AGTRAP, AGXT2, AHCTF1, AHCY, AHCYL1, AHCYL2, AHDC1, AHI1, AHNAK, AHNAK2, AHR, AHRR, AICDA, AIF1L, AIFM1, AIFM3, AIM2, AIMP2, AIP, AIRE, AJM1, AK1, AK3, AK4, AK5, AK8, AK9, AKAIN1, AKAP10, AKAP11, AKAP12, AKAP13, AKAP14, AKAP17A, AKAP3, AKAP4, AKAP6, AKAP8, AKAP8L, AKAP9, AKIRIN2, AKNA, AKNAD1, AKR1A1, AKR1B1, AKR1B10, AKR1B15, AKR1C2, AKR1C3, AKR1D1, AKT1, AKT2, ALAD, ALAS2, ALB, ALDH1A1, ALDH1A2, ALDH1A3, ALDH1B1, ALDH1L2, ALDH2, ALDH3A1, ALDH3A2, ALDH3B2, ALDH5A1, ALDH9A1, ALDOA, ALDOB, ALG1, ALG11, ALG12, ALG13, ALG1L2, ALG2, ALG3, ALG5, ALKAL1, ALKAL2, ALKBH1, ALKBH2, ALKBH3, ALKBH4, ALKBH5, ALKBH6, ALLC, ALMS1, ALOX12B, ALOX15, ALOX15B, ALOX5AP, ALOXE3, ALPG, ALPI, ALPK1, ALPK2, ALPK3, ALPL, ALPP, ALS2, ALX1, ALX3, ALYREF, AMACR, AMBN, AMBP, AMBRA1, AMD1, AMDHD2, AMELX, AMELY, AMER1, AMER2, AMER3, AMIGO1, AMMECR1, AMMECR1L, AMN, AMOT, AMPD1, AMPD2, AMPH, AMTN, AMY1A, AMY1B, AMY1C, AMY2A, AMY2B, AMZ1, AMZ2, ANAPC1, ANAPC10, ANAPC11, ANAPC2, ANAPC7, ANG, ANGEL1, ANGEL2, ANGPT1, ANGPT2, ANGPT4, ANGPTL1, ANGPTL2, ANGPTL4, ANGPTL6, ANGPTL7, ANK1, ANK2, ANK3, ANKAR, ANKDD1A, ANKEF1, ANKFY1, ANKH, ANKHD1, ANKHD1-EIF4EBP3, ANKIB1, ANKLE1, ANKLE2, ANKMY2, ANKRD10, ANKRD11, ANKRD12, ANKRD13A, ANKRD13C, ANKRD13D, ANKRD17, ANKRD18A, ANKRD18B, ANKRD20A1, ANKRD22, ANKRD23, ANKRD27, ANKRD30B, ANKRD33B, ANKRD34A, ANKRD34B, ANKRD34C, ANKRD35, ANKRD36, ANKRD36C, ANKRD37, ANKRD39, ANKRD44, ANKRD45, ANKRD50, ANKRD53, ANKRD55, ANKRD6, ANKRD60, ANKRD61, ANKRD62, ANKRD63, ANKRD65, ANKRD7, ANKRD9, ANKS1A, ANKS1B, ANKS4B, ANKS6, ANLN, ANO1, ANO2, ANO3, ANO4, ANO5, ANO8, ANO9, ANOS1, ANP32A, ANP32B, ANP32E, ANPEP, ANTKMT, ANTXR1, ANTXR2, ANTXRL, ANXA1, ANXA10, ANXA11, ANXA13, ANXA2, ANXA2R, ANXA4, ANXA7, ANXA8, ANXA8L1, AOAH, AOC1, AOPEP, AP1AR, AP1B1, AP1S1, AP1S2, AP1S3, AP2A2, AP2M1, AP2S1, AP3B2, AP3M1, AP3M2, AP3S1, AP3S2, AP4E1, AP4M1, AP4S1, AP5B1, AP5S1, AP5Z1, APAF1, APBA1, APBA2, APBB1, APBB3, APC, APC2, APCDD1, APCDD1L, APCS, APELA, APEX2, APH1A, APH1B, APIP, APLF, APLN, APLNR, APLP1, APLP2, APMAP, APOA1, APOA2, APOA4, APOA5, APOB, APOBEC1, APOBEC3A, APOBEC3B, APOBR, APOC1, APOC2, APOC3, APOC4, APOD, APOE, APOH, APOL1, APOL2, APOL3, APOL4, APOL5, APOL6, APOLD1, APOO, APOOL, APP, APPL2, APRT, APTX, AQP1, AQP10, AQP11, AQP3, AQP7, AQP8, AQP9, AQR, AR, ARAF, ARAP3, ARC, ARCN1, AREG, ARF1, ARF5, ARFGAP1, ARFGAP3, ARFGEF2, ARFIP2, ARFRP1, ARG1, ARG2, ARGFX, ARGLU1, ARHGAP1, ARHGAP10, ARHGAP11A, ARHGAP11B, ARHGAP12, ARHGAP15, ARHGAP17, ARHGAP19, ARHGAP22, ARHGAP23, ARHGAP24, ARHGAP25, ARHGAP26, ARHGAP28, ARHGAP30, ARHGAP31, ARHGAP32, ARHGAP33, ARHGAP35, ARHGAP36, ARHGAP39, ARHGAP4, ARHGAP42, ARHGAP44, ARHGAP45, ARHGAP5, ARHGAP6, ARHGAP8, ARHGDIA, ARHGDIB, ARHGDIG, ARHGEF1, ARHGEF10, ARHGEF10L, ARHGEF12, ARHGEF16, ARHGEF19, ARHGEF2, ARHGEF26, ARHGEF35, ARHGEF37, ARHGEF38, ARHGEF39, ARHGEF4, ARHGEF40, ARHGEF5, ARHGEF6, ARHGEF7, ARHGEF9, ARID1B, ARID3A, ARID3B, ARID3C, ARID4B, ARID5A, ARIH1, ARL1, ARL10, ARL11, ARL13A, ARL13B, ARL14EP, ARL14EPL, ARL15, ARL16, ARL17A, ARL17B, ARL3, ARL4A, ARL4C, ARL4D, ARL5C, ARL6, ARL6IP5, ARL8B, ARMC1, ARMC10, ARMC7, ARMCX1, ARMCX2, ARMCX3, ARMCX4, ARMCX5, ARMCX5-GPRASP2, ARMCX6, ARNT2, ARPC1A, ARPC1B, ARPC3, ARPC5L, ARPIN, ARPIN-AP3S2, ARPP19, ARR3, ARRB2, ARRDC1, ARRDC4, ARSA, ARSB, ARSD, ARSF, ARSG, ARSH, ARSJ, ARSL, ART1, ART3, ART4, ARV1, ARVCF, ARX, AS3MT, ASAH1, ASAH2, ASAH2B, ASAP1, ASAP2, ASB10, ASB11, ASB12, ASB15, ASB17, ASB18, ASB3, ASB4, ASB5, ASB6, ASB7, ASB9, ASCC2, ASCL4, ASF1A, ASH1L, ASH2L, ASIC3, ASIC5, ASIP, ASL, ASMT, ASMTL, ASNS, ASNSD1, ASPA, ASPG, ASPH, ASPHD1, ASPHD2, ASPM, ASPN, ASPRV1, ASPSCR1, ASRGL1, ASS1, ASTL, ASTN1, ASTN2, ASXL1, ASXL2, ASXL3, ASZ1, ATAD2, ATAD2B, ATAD3A, ATAD3B, ATAD3C, ATAD5, ATF1, ATF2, ATF3, ATF6, ATF6B, ATF7IP, ATF7IP2, ATG10, ATG12, ATG13, ATG16L1, ATG2A, ATG3, ATG4A, ATG5, ATG9B, ATIC, ATL1, ATL2, ATMIN, ATN1, ATOSA, ATOSB, ATP10A, ATP10B, ATP10D, ATP11A, ATP11B, ATP11C, ATP12A, ATP13A1, ATP13A2, ATP13A3, ATP13A4, ATP13A5, ATP1A1, ATP1A2, ATP1A3, ATP1A4, ATP1B1, ATP1B4, ATP2A1, ATP2A2, ATP2A3, ATP2B2, ATP2B3, ATP2B4, ATP2C2, ATP4A, ATP4B, ATP5F1C, ATP5F1D, ATP5F1E, ATP5MC1, ATP5MC3, ATP5ME, ATP5MF, ATP5MF-PTCD1, ATP5MG, ATP5MGL, ATP5MJ, ATP5MK, ATP5PB, ATP5PD, ATP5PF, ATP5PO, ATP6AP1, ATP6AP2, ATP6V0A1, ATP6V0A4, ATP6V0C, ATP6V0D1, ATP6V0D2, ATP6V0E2, ATP6V1A, ATP6V1B1, ATP6V1B2, ATP6V1C1, ATP6V1C2, ATP6V1D, ATP6V1E1, ATP6V1F, ATP6V1G1, ATP6V1G3, ATP7A, ATP7B, ATP8A2, ATP8B1, ATP8B2, ATP8B3, ATP8B4, ATP9A, ATP9B, ATPAF2, ATPSCKMT, ATRAID, ATRN, ATRNL1, ATRX, ATXN1, ATXN10, ATXN2, ATXN2L, ATXN3L, ATXN7, ATXN7L1, ATXN7L2, AUH, AUP1, AURKA, AURKC, AUTS2, AVEN, AVL9, AVP, AVPR1B, AVPR2, AWAT1, AWAT2, AXDND1, AXIN1, AXIN2, AXL, AZGP1, AZIN1, AZU1, BMAL2, LMTK1, MAPDA, SPMIP1

Column: Table_1.XLSX-Genes_no_dups_alphabetical-Unnamed_3; Table_1.XLSX-Genes_with_dups_alphabetical-Unnamed_3
Caption: and among those, 5% have ASD, 5% have intellectual disability, and 2.5% have epilepsy (**Supplementary Data**)  Click here for additional data file
Genes (242): B2M, B3GALNT2, B3GALT1, B3GALT2, B3GALT4, B3GALT5, B3GAT1, B3GAT2, B3GAT3, B3GLCT, B3GNT2, B3GNT3, B3GNT4, B3GNT5, B3GNT8, B3GNT9, B4GALNT3, B4GALNT4, B4GALT1, B4GALT3, B4GALT4, B4GALT5, B4GALT7, B9D1, B9D2, BAALC, BAAT, BABAM1, BACE1, BACE2, BACH1, BACH2, BAG1, BAG4, BAG5, BAGE3, BAHCC1, BAHD1, BAIAP2, BAIAP2L1, BAIAP2L2, BAIAP3, BAK1, BANF2, BANK1, BANP, BARD1, BARHL1, BARX1, BARX2, BASP1, BATF3, BAZ1A, BAZ1B, BAZ2B, BBC3, BBIP1, BBLN, BBOX1, BBS1, BBS2, BBS4, BBS9, BCAM, BCAP29, BCAP31, BCAS1, BCAS3, BCAS4, BCAT1, BCHE, BCKDHA, BCKDHB, BCL11A, BCL11B, BCL2A1, BCL2L1, BCL2L10, BCL2L11, BCL2L12, BCL2L13, BCL2L14, BCL3, BCL7B, BCL9, BCL9L, BCLAF3, BCO1, BCOR, BCORL1, BCR, BDH1, BDNF, BDP1, BEAN1, BEGAIN, BEND2, BEND3, BEND7, BEST2, BET1, BEX1, BEX2, BEX3, BEX4, BEX5, BGLAP, BGN, BHLHA15, BHLHA9, BHLHE22, BHLHE23, BHLHE40, BHMT, BHMT2, BICC1, BICD2, BICDL2, BICRA, BID, BIK, BIN1, BIN3, BIRC5, BIRC6, BIRC7, BIVM, BIVM-ERCC5, BLACAT1, BLID, BLK, BLM, BLOC1S3, BLOC1S4, BLOC1S5, BLOC1S6, BLVRA, BLVRB, BMERB1, BMF, BMP1, BMP10, BMP15, BMP2, BMP3, BMP5, BMP6, BMP7, BMP8B, BMPER, BMPR1A, BMPR1B, BMPR2, BMX, BNC1, BNC2, BNIP2, BOC, BOD1L2, BOLA2, BOLA2-SMG1P6, BOLA2B, BOLA3, BOLL, BOP1, BORA, BORCS5, BORCS7, BORCS8, BPGM, BPHL, BPIFA1, BPIFA2, BPIFA3, BPIFB1, BPIFB2, BPIFB3, BPIFB4, BPIFB6, BPIFC, BPNT1, BPTF, BPY2, BPY2B, BPY2C, BRAF, BRAP, BRAT1, BRCA1, BRCA2, BRCC3, BRD1, BRD3, BRD4, BRD9, BRF1, BRF2, BRI3, BRICD5, BRINP1, BRINP2, BRINP3, BRIX1, BRME1, BRMS1L, BRS3, BRSK2, BRWD1, BRWD3, BSCL2, BSPH1, BSPRY, BST2, BSX, BTAF1, BTBD1, BTBD17, BTBD2, BTBD6, BTBD9, BTC, BTF3L4, BTG3, BTK, BTLA, BTN2A2, BTN3A1, BTN3A2, BTN3A3, BTNL2, BTNL3, BTNL8, BTNL9, BUB1, BUB1B, BUD13, BUD23, BUD31, BZW2, POPDC1, QTGAL, SAMTOR

Column: Table_1.XLSX-Genes_no_dups_alphabetical-Unnamed_6; Table_1.XLSX-Genes_with_dups_alphabetical-Unnamed_6
Caption: and among those, 5% have ASD, 5% have intellectual disability, and 2.5% have epilepsy (**Supplementary Data**)  Click here for additional data file
Genes (1469): ADISSP, AIRIM, AKAP19, ARLN, C10orf53, C10orf71, C10orf95, C11orf24, C11orf42, C11orf58, C11orf86, C11orf96, C11orf98, C12orf56, C12orf57, C12orf60, C12orf75, C12orf76, C13orf42, C14orf180, C15orf40, C15orf61, C15orf62, C16orf46, C16orf54, C16orf82, C16orf89, C16orf90, C16orf95, C17orf107, C17orf114, C17orf58, C17orf78, C18orf63, C19orf12, C19orf18, C19orf25, C19orf33, C19orf47, C19orf53, C1D, C1GALT1, C1GALT1C1, C1QBP, C1QL3, C1QTNF1, C1QTNF2, C1QTNF3, C1QTNF5, C1QTNF8, C1QTNF9, C1QTNF9B, C1R, C1RL, C1S, C1orf105, C1orf115, C1orf116, C1orf122, C1orf141, C1orf162, C1orf167, C1orf198, C1orf216, C1orf226, C1orf35, C1orf50, C1orf53, C1orf54, C1orf74, C20orf141, C20orf144, C20orf173, C20orf202, C20orf203, C20orf204, C20orf96, C21orf140, C21orf58, C21orf91, C22orf15, C22orf31, C22orf39, C22orf42, C2CD2, C2CD2L, C2CD4A, C2CD4B, C2CD4C, C2orf42, C2orf66, C2orf78, C2orf80, C2orf81, C3AR1, C3orf70, C4A, C4B, C4BPA, C4BPB, C4orf17, C4orf33, C4orf36, C4orf46, C4orf50, C4orf51, C5, C5AR1, C5AR2, C5orf22, C5orf34, C5orf46, C5orf52, C5orf58, C5orf63, C6, C6orf118, C6orf120, C6orf132, C6orf141, C6orf163, C6orf52, C6orf89, C7, C7orf25, C7orf33, C7orf57, C8G, C8orf33, C8orf44-SGK3, C8orf48, C8orf58, C8orf74, C8orf76, C8orf82, C9, C9orf152, C9orf153, C9orf40, C9orf43, C9orf50, C9orf57, C9orf72, C9orf78, C9orf85, CA11, CA12, CA13, CA14, CA5A, CA5B, CA6, CA7, CA9, CAAP1, CAB39L, CABIN1, CABLES1, CABLES2, CABP2, CABP4, CABP5, CABP7, CABS1, CABYR, CACFD1, CACHD1, CACNA1A, CACNA1B, CACNA1C, CACNA1D, CACNA1E, CACNA1F, CACNA1G, CACNA1H, CACNA2D1, CACNA2D3, CACNA2D4, CACNB1, CACNB2, CACNB3, CACNG1, CACNG2, CACNG3, CACNG4, CACNG5, CACTIN, CACYBP, CAD, CADM1, CADM2, CADM3, CADM4, CADPS, CADPS2, CAGE1, CALCOCO2, CALCR, CALCRL, CALD1, CALHM1, CALHM2, CALHM3, CALM2, CALM3, CALML4, CALN1, CALR, CALU, CALY, CAMK1D, CAMK1G, CAMK2B, CAMK2D, CAMK2G, CAMK2N2, CAMK4, CAMKK1, CAMKMT, CAMP, CAMSAP1, CAMSAP2, CAMTA1, CAMTA2, CAND2, CANT1, CANX, CAP2, CAPG, CAPN10, CAPN12, CAPN14, CAPN15, CAPN3, CAPN6, CAPN9, CAPNS1, CAPS2, CAPSL, CAPZA1, CAPZA2, CARD11, CARD14, CARD16, CARD18, CARD19, CARD6, CARD8, CARD9, CARF, CARHSP1, CARMIL3, CARNMT1, CARNS1, CARS2, CARTPT, CASD1, CASK, CASKIN1, CASKIN2, CASP1, CASP12, CASP2, CASP3, CASP4, CASP5, CASP8AP2, CASP9, CASQ1, CASR, CASS4, CAST, CASTOR1, CASTOR2, CASZ1, CAT, CATSPER2, CATSPERG, CAV1, CAV2, CAV3, CAVIN2, CAVIN3, CAVIN4, CBARP, CBFA2T2, CBFA2T3, CBFB, CBL, CBLC, CBLL1, CBLL2, CBLN2, CBLN3, CBLN4, CBR1, CBR3, CBR4, CBS, CBX2, CBX3, CBX4, CBX6, CBX7, CBX8, CBY1, CBY2, CBY3, CC2D1A, CCAR2, CCDC102B, CCDC106, CCDC107, CCDC110, CCDC112, CCDC116, CCDC117, CCDC120, CCDC122, CCDC125, CCDC126, CCDC136, CCDC137, CCDC138, CCDC141, CCDC142, CCDC144A, CCDC146, CCDC148, CCDC15, CCDC150, CCDC152, CCDC154, CCDC157, CCDC158, CCDC160, CCDC163, CCDC166, CCDC169, CCDC169-SOHLH2, CCDC17, CCDC171, CCDC178, CCDC179, CCDC180, CCDC183, CCDC188, CCDC190, CCDC191, CCDC22, CCDC28A, CCDC3, CCDC30, CCDC32, CCDC33, CCDC34, CCDC39, CCDC40, CCDC57, CCDC6, CCDC61, CCDC63, CCDC66, CCDC7, CCDC70, CCDC71L, CCDC73, CCDC74A, CCDC74B, CCDC77, CCDC78, CCDC8, CCDC80, CCDC81, CCDC83, CCDC85C, CCDC86, CCDC87, CCDC88A, CCDC89, CCDC9, CCDC91, CCDC97, CCDC9B, CCER1, CCIN, CCKBR, CCL18, CCL19, CCL21, CCL24, CCL25, CCL26, CCL27, CCL28, CCL3, CCL3L1, CCL3L3, CCL4, CCL4L1, CCL4L2, CCM2, CCM2L, CCN2, CCN4, CCN6, CCNA1, CCNB1, CCNB1IP1, CCNB2, CCNB3, CCNC, CCND2, CCNDBP1, CCNE1, CCNF, CCNG1, CCNG2, CCNH, CCNI, CCNJL, CCNK, CCNO, CCNP, CCNQ, CCNT1, CCNT2, CCNY, CCPG1, CCR1, CCR3, CCR6, CCR9, CCS, CCSER1, CCSER2, CCT3, CCT4, CCT5, CCT6A, CCT7, CCT8, CCT8L2, CCZ1, CCZ1B, CD109, CD14, CD151, CD160, CD163, CD163L1, CD177, CD19, CD1A, CD1B, CD1C, CD1D, CD1E, CD200, CD200R1, CD200R1L, CD207, CD22, CD226, CD244, CD247, CD27, CD274, CD276, CD2BP2, CD300A, CD300C, CD300E, CD300H, CD300LB, CD300LD, CD300LF, CD320, CD34, CD36, CD38, CD3D, CD3E, CD3G, CD4, CD40LG, CD44, CD46, CD48, CD5, CD52, CD53, CD55, CD5L, CD6, CD69, CD7, CD72, CD79A, CD80, CD83, CD84, CD86, CD8B2, CD9, CD93, CD99, CD99L2, CDADC1, CDAN1, CDC123, CDC14B, CDC14C, CDC16, CDC20, CDC25A, CDC25B, CDC26, CDC37L1, CDC40, CDC42, CDC42BPA, CDC42BPB, CDC42BPG, CDC42EP4, CDC45, CDC5L, CDC73, CDCA2, CDCA3, CDCA4, CDCA7L, CDCA8, CDH1, CDH10, CDH13, CDH15, CDH16, CDH18, CDH19, CDH26, CDH3, CDH4, CDH5, CDH6, CDH7, CDH9, CDHR1, CDHR2, CDHR3, CDIN1, CDIPT, CDK1, CDK10, CDK12, CDK13, CDK14, CDK15, CDK16, CDK18, CDK19, CDK20, CDK2AP1, CDK2AP2, CDK3, CDK5, CDK5RAP1, CDK5RAP2, CDK6, CDK7, CDK8, CDK9, CDKAL1, CDKL2, CDKL3, CDKL5, CDKN1B, CDKN1C, CDKN2A, CDKN2AIP, CDKN2B, CDO1, CDON, CDPF1, CDR2, CDR2L, CDRT15, CDRT15L2, CDRT4, CDS1, CDS2, CDT1, CDX4, CDY1, CDY1B, CDY2A, CDY2B, CDYL, CDYL2, CEACAM1, CEACAM16, CEACAM19, CEACAM20, CEACAM21, CEACAM3, CEACAM4, CEACAM5, CEACAM6, CEACAM7, CEACAM8, CEBPA, CEBPB, CEBPG, CECR2, CEL, CELA2A, CELA2B, CELF2, CELF4, CELF5, CELF6, CELSR1, CELSR2, CEMIP, CEMIP2, CEMP1, CENATAC, CEND1, CENPA, CENPB, CENPC, CENPE, CENPH, CENPI, CENPL, CENPM, CENPN, CENPO, CENPP, CENPQ, CENPS, CENPS-CORT, CENPU, CENPV, CENPVL1, CENPVL2, CENPVL3, CENPX, CEP112, CEP128, CEP131, CEP15, CEP152, CEP162, CEP164, CEP170, CEP170B, CEP19, CEP192, CEP20, CEP250, CEP290, CEP295NL, CEP350, CEP41, CEP43, CEP55, CEP68, CEP70, CEP76, CEP78, CEP85, CEP85L, CEP89, CEP95, CEP97, CEPT1, CER1, CERCAM, CERK, CERKL, CERS1, CERS3, CERS4, CERT1, CES1, CES2, CES3, CES4A, CETN1, CETN2, CETN3, CFAP107, CFAP126, CFAP157, CFAP161, CFAP184, CFAP206, CFAP20DC, CFAP276, CFAP298, CFAP298-TCP10L, CFAP299, CFAP410, CFAP43, CFAP44, CFAP45, CFAP46, CFAP47, CFAP58, CFAP61, CFAP69, CFAP70, CFAP77, CFAP91, CFAP92, CFAP95, CFAP96, CFAP97, CFAP97D1, CFC1, CFC1B, CFD, CFDP1, CFH, CFHR1, CFHR2, CFHR3, CFHR4, CFHR5, CFL1, CFL2, CFP, CFTR, CGA, CGAS, CGNL1, CGREF1, CH25H, CHAC1, CHAC2, CHADL, CHAF1B, CHAMP1, CHAT, CHCHD10, CHCHD2, CHCHD3, CHCHD5, CHD1, CHD1L, CHD2, CHD3, CHD4, CHD5, CHD7, CHD8, CHDH, CHEK1, CHEK2, CHFR, CHGB, CHI3L2, CHIA, CHIC1, CHID1, CHKA, CHKB, CHL1, CHLSN, CHM, CHML, CHMP1A, CHMP1B, CHMP2B, CHMP4A, CHMP4B, CHMP4C, CHMP5, CHMP6, CHMP7, CHN2, CHODL, CHP1, CHP2, CHPF2, CHPT1, CHRAC1, CHRD, CHRDL1, CHRFAM7A, CHRM1, CHRM2, CHRM3, CHRM4, CHRM5, CHRNA1, CHRNA10, CHRNA3, CHRNA4, CHRNA5, CHRNA6, CHRNA7, CHRNB3, CHRNB4, CHRND, CHRNE, CHRNG, CHST10, CHST11, CHST12, CHST14, CHST5, CHST6, CHST7, CHST8, CHSY1, CHTF18, CHTOP, CIAO1, CIAO2A, CIAO2B, CIAO3, CIART, CIB1, CIB2, CIB3, CIB4, CIBAR2, CIC, CIDEA, CIDEB, CILP, CILP2, CIMIP1, CIMIP5, CIMIP6, CINP, CIRBP, CIROZ, CISD1, CIT, CITED1, CITED2, CITED4, CIZ1, CKAP2, CKAP2L, CKAP4, CKAP5, CKB, CKLF, CKLF-CMTM1, CKM, CKMT1A, CKMT1B, CKMT2, CKS2, CLASP1, CLASRP, CLBA1, CLC, CLCC1, CLCF1, CLCN1, CLCN2, CLCN3, CLCN4, CLCN5, CLCN6, CLCN7, CLCNKA, CLCNKB, CLDN1, CLDN10, CLDN11, CLDN12, CLDN14, CLDN15, CLDN16, CLDN17, CLDN19, CLDN2, CLDN22, CLDN23, CLDN24, CLDN3, CLDN34, CLDN4, CLDN5, CLDN6, CLDN8, CLDN9, CLEC12A, CLEC12B, CLEC16A, CLEC18A, CLEC1A, CLEC1B, CLEC2A, CLEC2B, CLEC2D, CLEC2L, CLEC3A, CLEC4A, CLEC4C, CLEC4D, CLEC4E, CLEC4F, CLEC5A, CLEC6A, CLEC7A, CLEC9A, CLGN, CLHC1, CLIC2, CLIC3, CLIC6, CLINT1, CLIP1, CLIP2, CLIP3, CLK3, CLK4, CLMB, CLMP, CLN3, CLN5, CLN6, CLN8, CLNK, CLNS1A, CLOCK, CLPTM1, CLPX, CLRN1, CLRN3, CLSPN, CLSTN1, CLSTN2, CLSTN3, CLTA, CLTB, CLTC, CLTCL1, CLTRN, CLUH, CLUL1, CLVS1, CLYBL, CMA1, CMBL, CMC2, CMC4, CMIP, CMKLR1, CMPK2, CMSS1, CMTM1, CMTM2, CMTM3, CMTM4, CMYA5, CNBD1, CNBD2, CNBP, CNDP1, CNDP2, CNEP1R1, CNFN, CNGA1, CNGA2, CNGA4, CNGB1, CNGB3, CNIH3, CNIH4, CNKSR2, CNMD, CNN2, CNNM2, CNNM3, CNNM4, CNOT1, CNOT11, CNOT3, CNOT4, CNOT6, CNOT6L, CNOT7, CNOT8, CNPY1, CNPY3, CNPY4, CNR1, CNRIP1, CNST, CNTFR, CNTLN, CNTN1, CNTN2, CNTN4, CNTN5, CNTN6, CNTNAP2, CNTNAP3, CNTNAP3B, CNTNAP4, CNTNAP5, CNTRL, COA1, COA6, COA8, COBL, COG1, COG2, COG3, COG4, COG5, COG6, COG7, COL10A1, COL11A1, COL11A2, COL12A1, COL15A1, COL17A1, COL18A1, COL19A1, COL1A2, COL20A1, COL22A1, COL23A1, COL24A1, COL25A1, COL26A1, COL27A1, COL28A1, COL2A1, COL3A1, COL4A1, COL4A2, COL4A3, COL4A4, COL4A5, COL4A6, COL5A1, COL5A2, COL5A3, COL6A1, COL6A2, COL6A3, COL6A5, COL6A6, COL9A1, COL9A3, COLEC11, COLEC12, COLQ, COMMD1, COMMD10, COMMD4, COMMD5, COMMD6, COMMD7, COMMD8, COMMD9, COMT, COMTD1, COP1, COPA, COPB2, COPG2, COPRS, COPS2, COPS3, COPS4, COPS6, COPS7A, COQ10B, COQ2, COQ3, COQ4, COQ8A, COQ8B, CORIN, CORO1A, CORO1B, CORO1C, CORO2A, CORO2B, CORT, COTL1, COX10, COX17, COX18, COX19, COX4I1, COX4I2, COX5A, COX6B1, COX7A1, COX7A2, COX7A2L, COX7B, COX7B2, COX7C, COXFA4L3, CP, CPA1, CPA2, CPA3, CPA4, CPA5, CPAMD8, CPAP, CPB1, CPB2, CPE, CPEB1, CPEB3, CPED1, CPHXL, CPHXL2, CPLANE1, CPLANE2, CPLX1, CPLX2, CPLX3, CPN2, CPNE1, CPNE5, CPNE6, CPNE7, CPPED1, CPSF1, CPSF3, CPSF4, CPSF4L, CPSF7, CPT1B, CPT1C, CPT2, CPVL, CPXCR1, CPXM1, CPZ, CR1, CR1L, CR2, CRABP1, CRACR2A, CRACR2B, CRADD, CRAMP1, CRAT, CRB1, CRB2, CRBN, CRCP, CRCT1, CREB3, CREB3L1, CREB3L2, CREB3L4, CREB5, CREBBP, CREBL2, CREBZF, CREG1, CREG2, CRELD2, CREM, CRH, CRHR2, CRIP1, CRIP2, CRIPT, CRISP1, CRISP2, CRISP3, CRISPLD2, CRK, CRKL, CRLF2, CRLF3, CRLS1, CRMP1, CRNKL1, CRNN, CROCC, CROT, CRP, CRPPA, CRTAM, CRTC2, CRTC3, CRX, CRY1, CRYAA, CRYBA4, CRYBB1, CRYBB2, CRYBB3, CRYBG1, CRYBG2, CRYBG3, CRYGA, CRYGB, CRYGC, CRYGD, CRYGN, CRYL1, CRYM, CRYZ, CRYZL1, CSAG1, CSAG2, CSAG3, CSE1L, CSF1, CSF2, CSF2RA, CSGALNACT1, CSGALNACT2, CSK, CSKMT, CSMD1, CSMD3, CSN1S1, CSN2, CSN3, CSNK1A1, CSNK1A1L, CSNK1D, CSNK1E, CSNK1G1, CSNK1G2, CSNK1G3, CSNK2A1, CSPG4, CSPP1, CSRNP3, CSRP3, CST1, CST11, CST2, CST3, CST4, CST5, CST7, CST8, CST9, CST9L, CSTA, CSTB, CSTF1, CSTF2, CSTF3, CSTL1, CT45A1, CT45A10, CT45A2, CT45A3, CT45A5, CT45A6, CT45A7, CT45A8, CT45A9, CT47A1, CT47A10, CT47A11, CT47A12, CT47A2, CT47A3, CT47A4, CT47A5, CT47A6, CT47A7, CT47A8, CT47A9, CT47B1, CT47C1, CT55, CT83, CTAG1A, CTAG1B, CTAG2, CTAGE15, CTAGE4, CTAGE6, CTAGE8, CTAGE9, CTBP1, CTCFL, CTDP1, CTDSPL2, CTH, CTHRC1, CTIF, CTNNA2, CTNNA3, CTNNAL1, CTNNB1, CTNNBIP1, CTNND2, CTNS, CTPS1, CTPS2, CTRC, CTSB, CTSE, CTSF, CTSG, CTSH, CTSL, CTSO, CTSV, CTSW, CTSZ, CTTN, CTTNBP2, CTU2, CTXN2, CUBN, CUEDC2, CUL1, CUL2, CUL3, CUL4A, CUL4B, CUL5, CUTA, CUX1, CUX2, CWC22, CWH43, CXADR, CXCL1, CXCL10, CXCL11, CXCL13, CXCL16, CXCL17, CXCL2, CXCL3, CXCL5, CXCL6, CXCL8, CXCL9, CXCR3, CXCR4, CXCR5, CXCR6, CXorf38, CXorf49, CXorf49B, CXorf51A, CXorf51B, CXorf58, CXorf65, CXorf66, CYB561A3, CYB561D1, CYB5A, CYB5D2, CYB5R3, CYB5R4, CYBA, CYBB, CYBC1, CYBRD1, CYC1, CYCS, CYFIP1, CYFIP2, CYGB, CYLC1, CYLC2, CYP11A1, CYP11B1, CYP11B2, CYP17A1, CYP19A1, CYP1A1, CYP1A2, CYP1B1, CYP21A2, CYP24A1, CYP26A1, CYP26B1, CYP26C1, CYP27C1, CYP2A13, CYP2A6, CYP2A7, CYP2B6, CYP2C18, CYP2C19, CYP2C8, CYP2C9, CYP2D6, CYP2E1, CYP2F1, CYP2S1, CYP2W1, CYP3A4, CYP3A43, CYP3A5, CYP3A7, CYP3A7-CYP3A51P, CYP46A1, CYP4F11, CYP4F12, CYP4F2, CYP4F22, CYP4F3, CYP4F8, CYP4V2, CYP51A1, CYP7B1, CYREN, CYRIA, CYRIB, CYS1, CYSLTR1, CYSLTR2, CYSRT1, CYSTM1, CYTH1, CYTH2, CYTH3, CYTIP, CYTL1, CYYR1, CZIB, DEMA1, DRC12, EPCIP, FERRY3, FIMP1, FSAF1, GPR15LG, HAPSTR1, IFT38, IL40, LIAT1, LRTM3, MISO1, MTNAP1, NEBL, NICOL1, PRMT2IP, QNG1, RRM2, S1PR3, SEM1, SPATA31G1, SPMIP2, SPMIP4, SPMIP6, SYSRN, TSLIG2, UQCC4, VMA22, ZFHX3, ZFTRAF1, ZNG1B, ZNG1F

Column: Table_1.XLSX-Genes_no_dups_alphabetical-Unnamed_9; Table_1.XLSX-Genes_with_dups_alphabetical-Unnamed_9
Caption: and among those, 5% have ASD, 5% have intellectual disability, and 2.5% have epilepsy (**Supplementary Data**)  Click here for additional data file
Genes (467): DAB2, DAB2IP, DACH1, DACH2, DACT2, DACT3, DAD1, DAGLA, DAGLB, DAND5, DAO, DAOA, DAP, DAPK1, DAPK2, DARS1, DARS2, DAXX, DAZ1, DAZ2, DAZ3, DAZ4, DAZAP1, DBF4, DBH, DBN1, DBNDD1, DBNL, DBP, DBX1, DCAF10, DCAF11, DCAF12, DCAF12L1, DCAF12L2, DCAF13, DCAF15, DCAF6, DCAF8, DCAF8L1, DCAF8L2, DCBLD1, DCC, DCDC1, DCDC2C, DCHS1, DCHS2, DCK, DCLK1, DCLRE1C, DCN, DCP1B, DCP2, DCPS, DCSTAMP, DCT, DCTD, DCTN1, DCTN3, DCTN5, DCTN6, DCTPP1, DCUN1D1, DCUN1D2, DCUN1D3, DCUN1D4, DCX, DCXR, DDA1, DDB1, DDC, DDHD1, DDHD2, DDI2, DDO, DDR2, DDRGK1, DDT, DDTL, DDX1, DDX10, DDX17, DDX19A, DDX19B, DDX20, DDX23, DDX25, DDX27, DDX31, DDX3X, DDX3Y, DDX4, DDX41, DDX43, DDX46, DDX47, DDX5, DDX51, DDX52, DDX53, DDX56, DDX59, DDX6, DDX60, DDX60L, DEAF1, DECR2, DEDD, DEDD2, DEF8, DEFA1, DEFA1B, DEFA3, DEFA4, DEFA5, DEFA6, DEFB1, DEFB103A, DEFB103B, DEFB104A, DEFB104B, DEFB105A, DEFB105B, DEFB106A, DEFB106B, DEFB107A, DEFB107B, DEFB109B, DEFB115, DEFB116, DEFB118, DEFB119, DEFB121, DEFB123, DEFB124, DEFB125, DEFB126, DEFB127, DEFB128, DEFB129, DEFB130A, DEFB130B, DEFB131A, DEFB132, DEFB134, DEFB135, DEFB136, DEFB4A, DEFB4B, DEGS2, DEK, DELE1, DENND11, DENND1A, DENND1B, DENND2A, DENND2D, DENND3, DENND4A, DENND4B, DENND4C, DENND6A, DENND6B, DEPDC1, DEPDC1B, DEPDC4, DEPDC5, DEPDC7, DERA, DERL1, DERL2, DERL3, DET1, DFFA, DGAT1, DGAT2L6, DGCR2, DGCR6, DGCR6L, DGCR8, DGKB, DGKD, DGKG, DGKH, DGKI, DGKK, DGKQ, DGKZ, DGLUCY, DGUOK, DHCR7, DHDDS, DHFR, DHPS, DHRS1, DHRS11, DHRS12, DHRS3, DHRS4L2, DHRSX, DHTKD1, DHX29, DHX30, DHX33, DHX34, DHX36, DIABLO, DIAPH1, DIAPH2, DIAPH3, DIDO1, DIMT1, DIO1, DIO3, DIP2A, DIP2B, DIP2C, DIPK1B, DIPK1C, DIPK2B, DIRAS2, DIRAS3, DIS3, DIS3L, DIS3L2, DISC1, DISP2, DISP3, DKC1, DKK1, DKK4, DLC1, DLD, DLEU7, DLG1, DLG2, DLG3, DLG4, DLGAP1, DLGAP2, DLGAP4, DLK1, DLL1, DLL3, DLL4, DLX1, DLX2, DLX5, DLX6, DMAC1, DMAC2, DMAC2L, DMC1, DMD, DMGDH, DMKN, DMP1, DMPK, DMRT1, DMRT2, DMRT3, DMRTA1, DMRTB1, DMRTC1, DMRTC1B, DMRTC2, DMTF1, DMTN, DMWD, DMXL1, DMXL2, DNAAF1, DNAAF10, DNAAF11, DNAAF4, DNAAF5, DNAAF6, DNAAF9, DNAH11, DNAH14, DNAH17, DNAH3, DNAH5, DNAH6, DNAH7, DNAH8, DNAI1, DNAI2, DNAI4, DNAI7, DNAJA1, DNAJA4, DNAJB4, DNAJB5, DNAJB6, DNAJB9, DNAJC1, DNAJC10, DNAJC11, DNAJC15, DNAJC16, DNAJC17, DNAJC19, DNAJC2, DNAJC21, DNAJC24, DNAJC25, DNAJC25-GNG10, DNAJC27, DNAJC28, DNAJC3, DNAJC30, DNAJC5, DNAJC5B, DNAJC5G, DNAJC6, DNAL4, DNALI1, DNASE1, DNASE1L1, DNASE1L2, DNASE2, DNER, DNHD1, DNLZ, DNM1, DNM1L, DNM3, DNMT3A, DNMT3B, DNMT3L, DOC2A, DOC2B, DOCK1, DOCK11, DOCK2, DOCK4, DOCK5, DOCK6, DOCK7, DOCK8, DOCK9, DOHH, DOK1, DOK2, DOK3, DOK5, DOK6, DOK7, DOLK, DOLPP1, DONSON, DOP1A, DOP1B, DPAGT1, DPCD, DPEP1, DPF1, DPH1, DPH6, DPH7, DPM1, DPM2, DPP10, DPP3, DPP6, DPP7, DPP8, DPPA3, DPPA5, DPRX, DPT, DPY19L1, DPY19L3, DPY30, DPYD, DPYS, DPYSL3, DPYSL5, DQX1, DRAM1, DRAM2, DRAXIN, DRC1, DRC3, DRD3, DRD5, DRG1, DRG2, DRGX, DRICH1, DROSHA, DRP2, DSC1, DSC2, DSCAM, DSCAML1, DSEL, DSG1, DSG2, DSG3, DSG4, DSP, DSPP, DST, DSTYK, DTD1, DTD2, DTL, DTNBP1, DTWD1, DTWD2, DTX2, DUOX1, DUOX2, DUOXA1, DUOXA2, DUS1L, DUS4L, DUS4L-BCAP29, DUSP10, DUSP11, DUSP12, DUSP14, DUSP15, DUSP16, DUSP18, DUSP19, DUSP2, DUSP21, DUSP22, DUSP23, DUSP26, DUSP3, DUSP4, DUSP5, DUSP9, DUT, DUXA, DUXB, DVL3, DYDC1, DYDC2, DYM, DYNC1H1, DYNC1I1, DYNC1I2, DYNC1LI2, DYNC2H1, DYNC2I1, DYNC2I2, DYNC2LI1, DYNLRB1, DYNLRB2, DYNLT1, DYNLT2, DYNLT2B, DYNLT3, DYNLT5, DYRK1A, DYRK1B, DYRK3, DYRK4, DYSF, DZANK1, DZIP1, RIGI
